Paper: PMC5006166 (part 17 of 26)
Source: Rummagene, which extracts columns of genes from supplementary tables. Genes are given as human symbols even where the study used another organism, and not in the table's order.

Column: srep32404-s2.csv--gene_18
Caption: Supplementary Information
Genes (2425): AADAC, ABCA1, ABCA13, ABCA4, ABCA7, ABCB11, ABCB5, ABCC5, ABCC6, ABCC9, ABCF1, ABCF2, ABCG2, ABHD16A, ABHD17C, ABI3BP, ABLIM1, ABLIM3, ABO, ABRAXAS2, ABTB2, ACBD6, ACKR1, ACO1, ACOT9, ACOXL, ACSF3, ACSM1, ACSS1, ACTA2, ACTN4, ACVR1, ADA2, ADAD1, ADAM12, ADAM22, ADAM23, ADAM28, ADAM32, ADAMTS12, ADAMTS17, ADAMTS18, ADAMTS5, ADAMTS6, ADAMTS9, ADAMTSL1, ADAMTSL3, ADARB2, ADCY10, ADCY8, ADCY9, ADD2, ADGRD1, ADGRE1, ADGRF1, ADGRF5, ADGRL2, ADGRL3, ADPRS, ADRA1A, ADRA1B, ADRA1D, AEBP1, AFAP1, AFF1, AFG2B, AGBL1, AGBL3, AGBL4, AGER, AGPAT1, AGTR1, AGTR2, AHCYL2, AHI1, AHRR, AIF1, AIFM2, AIG1, AK5, AKAP1, AKAP12, AKAP13, AKAP19, AKAP9, AKNA, AKNAD1, AKR1C3, AKR1C8, ALCAM, ALDH18A1, ALDH1A2, ALDH1L1, ALDH2, ALDH9A1, ALG6, ALG8, ALK, ALOX15, ALPK1, ALPL, ALX4, AMPH, ANGPTL4, ANK1, ANK2, ANKLE1, ANKRD11, ANKRD12, ANKRD17, ANKRD22, ANKRD26, ANKRD44, ANKRD6, ANKS1A, ANKS1B, ANO2, ANO3, ANO4, ANPEP, ANXA11, ANXA4, ANXA5, ANXA6, ANXA9, AOX1, AP1G1, AP1S3, APCDD1, APEH, APLP2, APOBEC3H, APOBEC4, APOC1, APOLD1, APOM, APPBP2, APTX, AQR, ARAP2, ARB2A, ARG1, ARHGAP10, ARHGAP15, ARHGAP20, ARHGAP24, ARHGAP26, ARHGAP31, ARHGAP42, ARHGEF10, ARHGEF18, ARHGEF28, ARID1B, ARID3A, ARID5B, ARL15, ARMC9, ARMH4, ARNT2, ARVCF, ASCC2, ASPA, ASPH, ASTN1, ASTN2, ASXL3, ATCAY, ATE1, ATF6, ATG5, ATL1, ATM, ATOH7, ATP10A, ATP10B, ATP13A4, ATP2B4, ATP6V0A4, ATP6V1B1, ATP6V1C2, ATP8A1, ATP8A2, ATP8B1, ATP9A, ATRNL1, ATXN1, ATXN2, ATXN2L, AUH, AUP1, AVEN, AVL9, AXIN1, B4GALNT3, BABAM1, BABAM2, BACE2, BACH1, BAG6, BAIAP2, BAIAP2L1, BANK1, BANP, BARX1, BARX2, BAZ1B, BAZ2B, BBOX1, BBS5, BBS9, BCAP29, BCAR1, BCAS1, BCAS3, BCAT1, BCL11A, BCL11B, BCL2, BCL2L11, BCO2, BDNF, BEAN1, BEND5, BEND7, BFSP2, BID, BIN1, BIN2, BLK, BLMH, BLTP1, BLTP3A, BMAL1, BMAL2, BMP5, BMP6, BMPER, BMPR1A, BNC2, BORCS7, BORCS8, BPIFA1, BPIFA3, BPIFC, BRAP, BRD1, BRINP2, BRINP3, BRIP1, BSG, BSN, BTBD9, BTN2A1, BTN3A2, BTNL2, BTRC, C12orf42, C12orf56, C12orf75, C14orf132, C14orf39, C17orf78, C1QTNF6, C1QTNF7, C1orf159, C1orf174, C2, C22orf31, C2CD2, C6orf47, C7, C8B, C8orf34, CA10, CAB39L, CABS1, CACNA1A, CACNA1C, CACNA2D1, CACNA2D2, CACNA2D3, CACNA2D4, CACNB1, CACNB2, CACNB4, CADM1, CADM2, CADM3, CADPS, CADPS2, CALCA, CALD1, CALHM4, CALN1, CAMK1D, CAMK1G, CAMK2D, CAMK4, CAMKK1, CAMKMT, CAMSAP1, CAMSAP2, CAMTA1, CANX, CAPN14, CAPN2, CAPN7, CAPSL, CARD9, CARMIL1, CASP8, CASP8AP2, CASQ2, CAST, CASZ1, CATSPER3, CATSPER4, CATSPERB, CAV2, CBX7, CCDC102A, CCDC148, CCDC170, CCDC3, CCDC33, CCDC38, CCDC63, CCDC68, CCDC69, CCDC81, CCDC83, CCDC91, CCHCR1, CCM2, CCND1, CCND3, CCNJL, CCNY, CCR2, CCSER1, CCT2, CD163, CD163L1, CD200, CD226, CD247, CD276, CD3E, CD44, CD53, CD55, CD6, CD80, CDC37, CDC42, CDC42BPA, CDC42BPB, CDC42BPG, CDC42SE1, CDCA7L, CDCP1, CDH10, CDH12, CDH13, CDH15, CDH2, CDH23, CDH26, CDH4, CDH5, CDH8, CDH9, CDK10, CDK12, CDK14, CDK5RAP1, CDK5RAP2, CDK8, CDKN1B, CDKN2A, CDKN2B, CDSN, CDYL, CEACAM20, CELA1, CELF2, CELSR1, CEMIP, CEMIP2, CENPP, CENPQ, CEP112, CEP152, CEP43, CEP57L1, CEP89, CEP95, CERS6, CES1, CES5A, CETP, CFAP44, CFAP47, CFAP58, CFAP77, CFDP1, CFH, CFHR3, CFTR, CHD6, CHEK2, CHL1, CHMP4C, CHN1, CHN2, CHRM2, CHRM5, CHRNA1, CHRNA3, CHRNA5, CHRNG, CHST11, CHST15, CHST3, CIITA, CILK1, CILP2, CISD1, CKAP5, CKM, CLASP2, CLCN6, CLDN10, CLEC12B, CLEC4M, CLINT1, CLPTM1L, CLSTN2, CLTCL1, CLU, CLVS1, CLYBL, CMIP, CMTM7, CMTM8, CMTR1, CNDP2, CNGB3, CNNM2, CNOT1, CNOT2, CNTN1, CNTN5, CNTN6, CNTNAP2, CNTNAP4, CNTNAP5, COG3, COG5, COL11A1, COL11A2, COL12A1, COL13A1, COL14A1, COL17A1, COL18A1, COL19A1, COL1A2, COL23A1, COL25A1, COL26A1, COL28A1, COL2A1, COL4A1, COL4A2, COL4A3, COL5A1, COL8A2, COLEC12, COMMD1, COMMD10, CORIN, CORO7, COTL1, CPAMD8, CPB1, CPLX2, CPM, CPN1, CPNE4, CPNE7, CPNE9, CPQ, CPS1, CPT1A, CPVL, CR1, CRACR2A, CRADD, CRB1, CREB3L2, CREB5, CREBL2, CRHR1, CRISPLD1, CRMP1, CRNKL1, CRP, CRTC3, CRX, CRYL1, CSF1R, CSGALNACT1, CSMD1, CSMD2, CSMD3, CSNK2A1, CSRNP3, CSRP1, CST2, CSTA, CTIF, CTNNA2, CTNND2, CTU2, CUBN, CUL9, CUX1, CUX2, CWH43, CXADR, CYB5A, CYB5B, CYP1B1, CYP27C1, CYP2C8, CYP4F22, CYP4F8, CYP7B1, CYRIB, CYTH1, DAAM1, DAB1, DAB2, DACH1, DAGLA, DAP, DARS1, DBN1, DBNDD1, DBNL, DCAKD, DCBLD1, DCC, DCDC1, DCDC2, DCHS2, DCLK1, DCLK2, DCLK3, DCP1B, DCST1, DCSTAMP, DCT, DCUN1D5, DDRGK1, DDX39B, DEF8, DENND10, DENND1A, DENND1B, DENND2A, DENND3, DENND4A, DENND4B, DEPDC5, DERA, DEUP1, DGKB, DGKH, DGKQ, DHODH, DHRS3, DHX16, DIDO1, DIO1, DIP2C, DKK2, DKK3, DLC1, DLG2, DLGAP1, DMD, DMPK, DMRT1, DNAAF10, DNAH11, DNAH3, DNAH6, DNAH8, DNAH9, DNAJC16, DNAJC24, DNAJC6, DNASE2B, DNER, DNM3, DNMBP, DNTTIP1, DOCK1, DOCK2, DOCK3, DOCK4, DOCK5, DOCK7, DOCK8, DOK6, DOT1L, DPEP1, DPF3, DPH2, DPP10, DPP8, DPY30, DPYD, DPYSL2, DRD2, DROSHA, DSCAM, DSCAML1, DSE, DSTYK, DTHD1, DTNB, DTWD2, DTX4, DUS4L, DUSP14, DUSP16, DUXA, DYM, DYNC1I1, DYNC2H1, DYSF, DZANK1, E2F1, E2F3, EBF3, EBF4, ECM2, EEPD1, EFCAB11, EFCAB6, EFEMP1, EFHC2, EGFLAM, EHMT1, EHMT2, EIF2AK1, EIF2B3, EIF3A, EIF3F, EIF3K, EIF3L, EIF4G1, ELAVL4, ELF1, ELL, ELMO1, ELP1, EMC8, EMILIN2, EML2, EML6, ENAH, ENPEP, EPHA5, EPHX1, EPO, EPSTI1, ERAP2, ERBB3, ERC2, ERCC4, ERGIC1, ERN2, ERO1A, ERO1B, ERP44, ESPL1, ESR1, ESRRG, ETFB, ETV6, EVA1C, EXOC1, EXOC4, EXOSC2, EXT1, EYA1, EYS, F13A1, FA2H, FAM110B, FAM124B, FAM133A, FAM135B, FAM13A, FAM149A, FAM184B, FAM217A, FAM234A, FAM3C, FAM53B, FAM78B, FANCA, FARP1, FARS2, FARSA, FASTKD2, FAT1, FAT3, FAT4, FBLIM1, FBLN1, FBLN2, FBN2, FBXL17, FBXL20, FBXL22, FBXL7, FBXO11, FBXO15, FBXO21, FBXO38, FBXO42, FCGR2A, FDFT1, FECH, FEN1, FERRY3, FGD5, FGD6, FGF10, FGF12, FGF14, FGF7, FGGY, FHIT, FHOD3, FKBP6, FKTN, FLACC1, FLNB, FLOT1, FMN2, FMNL2, FN1, FNBP1L, FNDC3B, FNDC8, FOLR1, FOS, FOXE1, FOXN3, FOXO3, FRA10AC1, FREM2, FRMD3, FRMD4A, FRMD6, FRMPD2, FRMPD4, FRY, FSTL4, FTO, FUBP3, FUT2, FUT7, FXN, FXYD1, GABBR1, GABBR2, GABRB1, GABRB2, GABRB3, GABRG3, GABRP, GABRR2, GADL1, GAL, GALNT13, GALNT14, GALNT17, GALNT18, GALNT5, GALNTL5, GALP, GAREM1, GARIN2, GAS7, GATA3, GATAD2B, GBE1, GCKR, GDF5, GEMIN7, GET1, GFAP, GFM1, GFOD1, GFRA1, GFRA3, GGT1, GIGYF1, GJB2, GLI2, GLIPR2, GLIS2, GLIS3, GLT1D1, GLT8D1, GLT8D2, GMDS, GNA12, GNA14, GNA15, GNAI1, GNAO1, GNAS, GNG2, GNG4, GNG7, GNL3, GNPTAB, GOLGA1, GOLGA3, GOLGA8H, GOLGB1, GP1BA, GP6, GPA33, GPALPP1, GPANK1, GPATCH1, GPC5, GPC6, GPLD1, GPM6A, GPR137C, GPR149, GPR158, GPR160, GPR176, GPR183, GPR19, GPR37, GPR65, GPR88, GPSM3, GRAMD1B, GRB10, GRB2, GREB1, GRID1, GRID2, GRIK1, GRIK2, GRIK4, GRIN2A, GRIN2B, GRIP1, GRK4, GRK5, GRK6, GRM1, GRM4, GRM5, GRM7, GRM8, GRXCR1, GSDME, GSG1, GSTA4, GSTM1, GTF2H1, GTF2H4, GUCY1A1, GUCY1A2, HAL, HAO1, HAPLN1, HAUS1, HBA1, HBB, HBG1, HBZ, HCFC2, HDAC4, HDAC7, HEPHL1, HFE, HHLA2, HIBADH, HIBCH, HIC2, HIF1AN, HIP1, HIRA, HIVEP1, HIVEP3, HK2, HLA-B, HLA-C, HLA-DPA1, HLA-DPB1, HLA-DQA1, HLA-DRA, HLA-DRB1, HLTF, HMCN1, HNF1A, HNF4G, HORMAD2, HOXC4, HPR, HPSE, HS3ST3A1, HS6ST3, HSD11B1, HSD17B12, HSD17B14, HSDL2, HSF2, HSPA14, HSPA1B, HSPA1L, HSPB8, HSPE1-MOB4, HTR4, HTR7, HTT, HUNK, HYCC1, HYDIN, HYKK, IBSP, ICA1, ICAM1, ICAM3, ICAM5, IDO2, IDUA, IFIT1B, IFNGR1, IFNL3, IFNLR1, IFRD1, IFT74, IGF2BP1, IGF2R, IGLL1, IGSF21, IKZF2, IKZF3, IL10, IL12B, IL12RB2, IL13, IL17F, IL17RC, IL17RD, IL17REL, IL18R1, IL1RAP, IL21R, IL26, IL2RB, IL33R, IL36B, IL40, IL5RA, IL6R, IL7R, ILDR1, ILF2, ILF3, ILRUN, IMMP2L, IMPG2, INAVA, INO80, INPP4B, INPP5A, INPP5B, INSIG2, INTS11, INTS13, INTS2, IP6K3, IPCEF1, IPMK, IPO8, IQGAP2, IQSEC1, IQSEC3, IRAG1, IRAG2, IRAK4, IREB2, IRF4, IRF5, IRS1, ISG20, ISM1, ITCH, ITFG1, ITGA4, ITGA8, ITGAM, ITGAX, ITGB8, ITIH1, ITIH3, ITIH5, ITPA, ITPK1, ITPKB, ITPR1, ITPR3, ITPRID1, ITPRID2, IVD, IZUMO1, JAG1, JAKMIP1, JAKMIP3, JAML, JARID2, JMJD4, JPH1, JPH3, KANK1, KANSL1L, KAZN, KBTBD12, KCNAB1, KCNAB2, KCNB1, KCNB2, KCND2, KCND3, KCNG2, KCNH1, KCNH8, KCNIP1, KCNIP4, KCNJ6, KCNK10, KCNK12, KCNK17, KCNK2, KCNK5, KCNMA1, KCNMB3, KCNN3, KCNQ5, KCNT2, KCNU1, KCTD10, KCTD16, KDM1A, KDM3A, KHDRBS2, KIAA0040, KIAA0319L, KIAA1217, KIAA1549L, KIAA1958, KIF13B, KIF16B, KIF1B, KIF20B, KIF26B, KIFC3, KIRREL1, KIRREL3, KITLG, KIZ, KLF12, KLF5, KLHL22, KLHL32, KLHL33, KLHL7, KPNA5, KRT1, KRT33A, KSR2, KYNU, L3MBTL4, LACTB2, LAMA1, LAMA2, LAMA3, LAMB1, LAMC2, LAMC3, LARGE1, LARGE2, LARP6, LARS2, LBX1, LCOR, LCT, LDB2, LDLRAD4, LEKR1, LEMD2, LEPROTL1, LGALS13, LGMN, LHFPL2, LHFPL3, LHFPL5, LHFPL6, LHX6, LIFR, LILRB4, LIMCH1, LIN28A, LIN7C, LINGO2, LIPC, LLGL1, LMTK1, LNX1, LNX2, LOXHD1, LOXL1, LPAR1, LPCAT1, LPIN2, LPP, LRBA, LRIG1, LRP1, LRP1B, LRP2, LRP5, LRPAP1, LRRC18, LRRC20, LRRC31, LRRC34, LRRC4C, LRRC69, LRRC7, LRRIQ4, LRRK2, LRRTM4, LSM11, LSM4, LSS, LST1, LTA, LTA4H, LTBP1, LTC4S, LTF, LUC7L, LUZP1, LXN, LY6D, LY6G5B, LY6G6C, LY6G6F, LY6K, LYN, LYST, LZTR1, LZTS2, MACF1, MACROD2, MAD1L1, MAGI1, MAGI3, MAGOH, MAK, MAML1, MAML2, MAN1C1, MAN2B2, MAOA, MAP2K5, MAP3K13, MAP3K5, MAP3K7, MAP3K7CL, MAP3K8, MAPK10, MAPK4, MAPT, MARK3, MARK4, MAST3, MAST4, MATN2, MBP, MBTPS2, MC1R, MCAT, MCC, MCCC2, MCF2L, MCHR2, MCM3AP, MCM5, MCPH1, MCTP1, MCTP2, MDGA2, MEAF6, MECOM, MED13, MED24, MED27, MEF2C, MEF2D, MEGF9, MEOX2, METTL24, METTL2A, MFHAS1, MFN2, MGAT4C, MGAT5, MGAT5B, MGST2, MGST3, MIA2, MICAL2, MICAL3, MICB, MIIP, MIMS1, MINDY4, MIS18BP1, MITF, MKKS, MKX, MLF1, MMAB, MME, MMP17, MMP2, MMP25, MMP26, MMS22L, MN1, MOB3B, MOB4, MOGAT1, MORC1, MPP7, MPPED2, MPRIP, MRAS, MRPL37, MRPL4, MRPL43, MRPL47, MRRF, MS4A6A, MSH2, MSH3, MSH5, MSI2, MSRA, MSRB3, MST1, MTAP, MTCL1, MTDH, MTF1, MTG1, MTHFD2L, MTHFS, MTMR3, MTURN, MTUS1, MTUS2, MTX1, MUC16, MUC21, MUC22, MUCL3, MUSK, MVB12A, MVB12B, MVK, MX2, MXI1, MXRA7, MYB, MYEF2, MYH14, MYH6, MYH7B, MYH9, MYL2, MYLK, MYLK4, MYNN, MYO15A, MYO16, MYO19, MYO1D, MYO3B, MYO5A, MYO5B, MYOF, MYOM2, MYPN, MYT1, NAA60, NAALADL2, NACA2, NACC2, NALF1, NAP1L4, NAT8, NAV2, NAV3, NBEA, NCAM2, NCAPH2, NCKAP5, NCOA1, NCOA6, NCOA7, NCOR2, NCR3, NDC80, NDFIP1, NDP, NDST1, NDST4, NDUFB6, NDUFB9, NDUFS4, NEDD4, NEDD4L, NEDD9, NEGR1, NELFE, NELL1, NELL2, NETO1, NF1, NFATC2, NFIB, NFIC, NFKB1, NFKBIL1, NFRKB, NHS, NIBAN1, NID1, NIPA1, NIPAL4, NIPBL, NKAIN2, NKAIN3, NKX2-3, NKX2-6, NLGN1, NLGN4X, NLRC4, NLRC5, NLRP1, NLRP11, NLRP13, NLRP4, NLRP9, NMNAT2, NMT1, NOC3L, NOD2, NOL4, NOL8, NOS1, NOX4, NPAS2, NPAS3, NPLOC4, NPRL3, NR5A2, NRG3, NRG4, NRIP1, NRP2, NRXN2, NSD1, NSF, NSRP1, NT5DC1, NTM, NTMT1, NTN1, NTNG1, NTNG2, NTRK2, NTRK3, NUDCD1, NUDT17, NUFIP1, NUGGC, NUP205, NUP210, NUP35, NUP37, NUP58, NUP62, NVL, NWD2, NXPE1, NXPE4, NXPH1, NXPH2, OARD1, OAS3, OCA2, OLA1, OLFM3, OLFML2B, ONECUT3, OPCML, OPRM1, OPTN, OR10J1, OR2L13, OR4A15, OR51B2, OR51B5, OR51B6, OR51E2, OR51F1, OR51I1, OR52I2, OR8A1, OR9Q1, OSBP2, OSBPL10, OSBPL1A, OSBPL2, OSBPL3, OSBPL5, OSBPL8, OSGIN1, OSMR, OSTM1, OTOG, OTOGL, OTUD3, OTUD7A, P2RX7, P2RY2, P3H2, PAAF1, PAG1, PALD1, PALM2AKAP2, PALS1, PANK1, PANX1, PAPPA, PAPSS1, PARD3, PARD3B, PARK7, PARP1, PARVA, PATJ, PAX8, PAX9, PBX1, PBX2, PC, PCCA, PCDH11X, PCDH15, PCDH9, PCIF1, PCM1, PCMTD1, PCNP, PCNT, PCSK2, PCSK5, PCSK6, PDE11A, PDE1A, PDE1C, PDE3A, PDE4A, PDE4B, PDE4D, PDE6D, PDE7A, PDE7B, PDE8A, PDE8B, PDGFD, PDGFRL, PDILT, PDSS1, PDXDC1, PDZRN3, PDZRN4, PEBP4, PELI2, PEPD, PEX14, PEX5L, PGBD1, PGLYRP3, PGR, PHACTR1, PHACTR3, PHF2, PHF20, PHRF1, PIAS2, PIEZO2, PIGN, PIGQ, PIGU, PIK3AP1, PIK3CB, PIK3IP1, PIP5K1B, PITPNC1, PITRM1, PKD2, PKD2L1, PKHD1, PKIA, PKNOX2, PLA2G3, PLA2G4A, PLA2G4C, PLA2G6, PLAGL1, PLB1, PLCB1, PLCE1, PLCG2, PLCL1, PLCXD3, PLEKHA6, PLEKHA7, PLEKHD1, PLEKHG1, PLEKHM3, PLK3, PLOD1, PLPP3, PLS1, PLS3, PLXDC2, PLXNA2, PLXNA4, PMEPA1, PNKD, PNO1, PNPLA5, PNPLA6, POC1B, PODN, PODXL, POLI, POLQ, POLR1D, POLR1H, POLR3C, POP4, POPDC1, POU2AF1, POU2F1, POU2F3, POU5F1, PPA2, PPAN, PPARD, PPARGC1A, PPAT, PPCDC, PPFIBP1, PPFIBP2, PPHLN1, PPIH, PPIL2, PPM1H, PPP1R12B, PPP1R18, PPP1R9B, PPP2R1B, PPP2R2B, PPP2R2C, PPP4R3A, PPP6R3, PPT1, PPT2, PRAMEF12, PRB2, PRCP, PRDM10, PRDM11, PRDM14, PRDM15, PRDM16, PRDM7, PREX1, PREX2, PRICKLE1, PRICKLE2, PRIM2, PRKAG2, PRKAR2B, PRKCA, PRKCB, PRKCH, PRKCQ, PRKG1, PRMT1, PRMT7, PRMT8, PRNP, PRPF18, PRR5, PRR5L, PRRC2A, PRUNE1, PSAT1, PSCA, PSMA4, PSMB4, PSMD3, PSORS1C1, PSORS1C2, PTBP3, PTCH2, PTCHD1, PTGES, PTGFR, PTGIR, PTGS2, PTK7, PTPA, PTPDC1, PTPN11, PTPN14, PTPN21, PTPN9, PTPRC, PTPRD, PTPRE, PTPRG, PTPRJ, PTPRK, PTPRM, PTPRN2, PTPRR, PTPRS, PTPRT, PUM1, PUS10, PVALEF, PXDNL, PXK, PXMP4, PYGL, PYROXD2, QSER1, QTGAL, RAB10, RAB14, RAB20, RAB3C, RAB40C, RAB4B, RAB5A, RAB6B, RABGAP1L, RAC2, RAD1, RAD21, RAD51B, RAI14, RALY, RAMP1, RANBP1, RANBP17, RANBP3L, RAP1GAP2, RAPGEF1, RARRES1, RASAL2, RASGEF1C, RASGRF1, RASGRP3, RASL10B, RASSF5, RAVER1, RBFOX1, RBFOX2, RBL2, RBM11, RBM26, RBMS3, RBP1, RBP4, RCAN2, RCL1, RCVRN, RDH5, RECQL, RELA, RELCH, RELN, REPS2, RERE, RERG, RFC2, RFT1, RFTN1, RFX2, RFX3, RGMA, RGS14, RGS6, RGS7, RHD, RHOG, RIC8B, RIIAD1, RIMS1, RIN3, RING1, RIPK4, RIT1, RIT2, RMDN2, RNF115, RNF149, RNF181, RNF182, RNF212, RNF220, RNF39, RNF43, RNF5, RNF7, RNGTT, RNLS, ROBO1, ROBO2, ROPN1, ROR1, ROR2, RORA, RORB, RPA3, RPE65, RPRD2, RPS11, RPS6KA2, RPS6KA5, RPTOR, RRBP1, RRM1, RSBN1, RSPH1, RSPH14, RSPH4A, RSPO2, RSRP1, RTF2, RTP3, RUBCN, RUNDC3B, RUNX1, RUNX1T1, RUNX2, RWDD1, RXFP2, RYR3, S1PR2, SAFB2, SAMD12, SAMD4A, SAMD9, SAMD9L, SAMM50, SAR1A, SASH1, SATB1, SBF1, SBF2, SCAI, SCAND3, SCAPER, SCCPDH, SCD5, SCFD2, SCG3, SCGB1A1, SCHIP1, SCIN, SCML4, SCN2B, SCN3A, SCN7A, SCN8A, SCNN1B, SCTR, SCUBE1, SDC2, SDK2, SEC13, SEC14L5, SEC16B, SEC23A, SECTM1, SEL1L3, SELENOW, SEMA3A, SEMA3C, SEMA3E, SEMA4G, SEMA5A, SEMA6B, SEMA7A, SENP6, SERAC1, SERGEF, SERPINA1, SERPINB5, SERPINE2, SERPINE3, SERPING1, SETBP1, SEZ6, SEZ6L2, SFMBT1, SFSWAP, SFTPD, SGCD, SGCZ, SGIP1, SGK1, SGMS1, SGPL1, SGSH, SGSM1, SH2B3, SH3BP5, SH3GL2, SH3RF1, SH3TC1, SHANK2, SHC4, SHISA6, SHISA9, SHISAL1, SHKBP1, SHQ1, SHROOM3, SIAH3, SIGIRR, SIPA1L1, SIPA1L3, SIRPA, SIRT4, SIX6, SKAP1, SKIC2, SKIL, SLAIN2, SLC10A7, SLC12A8, SLC12A9, SLC13A1, SLC13A3, SLC14A1, SLC14A2, SLC15A1, SLC15A4, SLC17A3, SLC17A5, SLC17A8, SLC18A2, SLC1A2, SLC1A3, SLC22A1, SLC22A12, SLC22A2, SLC22A3, SLC24A2, SLC24A3, SLC24A5, SLC25A37, SLC25A43, SLC26A3, SLC26A9, SLC28A1, SLC28A3, SLC29A3, SLC2A11, SLC2A13, SLC2A9, SLC30A6, SLC30A8, SLC34A1, SLC35D2, SLC35F1, SLC35F3, SLC35F4, SLC36A4, SLC38A7, SLC39A10, SLC39A11, SLC39A8, SLC45A2, SLC47A1, SLC4A4, SLC4A5, SLC5A11, SLC5A12, SLC67A1, SLC6A13, SLC6A19, SLC6A20, SLC6A3, SLC6A5, SLC7A8, SLC8A1, SLC8A3, SLC9A1, SLC9A4, SLC9A8, SLC9A9, SLCO1B1, SLCO5A1, SLIT2, SLIT3, SLX4, SMAD1, SMAD3, SMAP2, SMARCA2, SMARCA4, SMC6, SMG6, SMIM8, SMOC1, SMOC2, SMTN, SMU1, SMURF2, SMYD2, SMYD3, SNCA, SND1, SNRNP48, SNRPC, SNRPD3, SNTA1, SNTB1, SNX13, SNX24, SNX29, SNX6, SNX9, SOAT1, SOD2, SORBS2, SORCS1, SORCS2, SORL1, SOX17, SOX5, SOX6, SP1, SP100, SP7, SPAG16, SPARCL1, SPAST, SPATA13, SPATA2L, SPATA31E1, SPATA33, SPATA6L, SPATS2L, SPEF2, SPHKAP, SPIDR, SPINK8, SPINT1, SPIRE1, SPMIP2, SPOCK3, SPON1, SPRED3, SPSB1, SPSB4, SPTA1, SPTBN1, SPTBN4, SPTBN5, SQOR, SRFBP1, SRGAP1, SRP72, SRPK1, SRRM4, ST18, ST6GALNAC3, ST8SIA2, ST8SIA6, STAMBPL1, STARD3NL, STAT3, STAT5B, STIM1, STIMATE-MUSTN1, STK10, STK11, STK24, STK26, STK3, STK31, STK32A, STK32B, STK32C, STK36, STK38L, STK4, STK40, STMN2, STON2, STOX1, STOX2, STPG2, STRN4, STXBP4, STXBP5, STXBP6, SUGCT, SULF2, SULT1B1, SULT2B1, SULT4A1, SUMF2, SUN5, SURF4, SUSD5, SUV39H2, SV2C, SVEP1, SVIL, SWAP70, SYCE3, SYCP1, SYNDIG1, SYNE1, SYNJ2BP, SYNPO, SYT1, SYT14, SYT17, SYT9, TAB2, TACC1, TACC2, TACC3, TAF15, TAF1B, TAF5L, TAFA1, TAFA5, TANC1, TAP1, TAP2, TBC1D1, TBC1D21, TBC1D22A, TBC1D26, TBC1D2B, TBC1D31, TBC1D5, TBC1D9, TBCEL, TBCK, TBX10, TBX2, TBX21, TBXAS1, TCERG1, TCF19, TCF3, TCF4, TCF7L1, TCF7L2, TCP11, TDO2, TECPR1, TECRL, TECTB, TEKTL1, TENM1, TENM2, TENM4, TERT, TESK2, TESMIN, TESPA1, TET2, TEX12, TEX36, TFAP2B, TFAP2D, TFB1M, TFDP2, TFF1, TFR2, TFRC, TGFB2, TGFBR2, TGFBR3, THADA, THBD, THOC1, THPO, THRB, THSD4, THSD7A, THSD7B, TIAM1, TIAM2, TICRR, TIMELESS, TIMM21, TIMM23, TIMP2, TIMP3, TIPARP, TIRAP, TJAP1, TJP2, TLL1, TLR1, TLR10, TM7SF2, TM7SF3, TM9SF4, TMC2, TMCO1, TMEM108, TMEM131L, TMEM132B, TMEM132C, TMEM132D, TMEM183A, TMEM201, TMEM213, TMEM233, TMEM248, TMEM254, TMEM258, TMEM263, TMEM51, TMEM79, TMEM87A, TMPO, TMPRSS15, TMPRSS4, TMPRSS6, TMTC2, TNFAIP3, TNFRSF11A, TNFRSF11B, TNFRSF13B, TNFRSF19, TNFSF11, TNFSF15, TNIK, TNIP1, TNKS, TNNT2, TNNT3, TNPO3, TNR, TNRC6B, TNS1, TNXB, TOMM40, TOP3B, TOPAZ1, TOX2, TP63, TP73, TPPP, TPTE2, TRAM2, TRAPPC11, TRAPPC3, TRAPPC9, TRDMT1, TRDN, TREM1, TRIM31, TRIM33, TRIM46, TRIM9, TRMT2A, TRMT9B, TRPM3, TRPM8, TRPS1, TRRAP, TSBP1, TSHR, TSLIG3B, TSPAN11, TSPAN14, TSPAN15, TSPAN18, TSPAN9, TSPEAR, TSPYL5, TSSK6, TTC3, TTC6, TTC7A, TTC7B, TTL, TTLL11, TUBD1, TUBGCP3, TUSC3, TXNRD2, TYK2, TYMP, TYRO3, UBA6, UBASH3B, UBE2D2, UBE2J1, UBE2L3, UBE2Q2, UBE2V1, UBE3C, UBLCP1, UBQLNL, UBR7, UBXN11, UBXN4, UCK2, UFSP1, UGGT2, UGT1A10, UGT2B7, UGT3A2, UHRF1, UMOD, UMODL1, UNC5C, UNC5D, UNCX, UPB1, UPK1B, UQCC1, UROC1, USF3, USH2A, USP3, USP40, USP43, USP47, USP53, USP8, UST, UTP25, UTRN, UTS2B, VANGL1, VARS2, VASH2, VAT1L, VAV1, VAV2, VAV3, VAX2, VDR, VEZT, VIT, VLDLR, VMP1, VOPP1, VPS13B, VPS37A, VRK1, VRK3, VSIG2, VSTM1, VSTM2A, VWA3B, VWA7, VWA8, WAPL, WASL, WDFY3, WDFY4, WDPCP, WDR12, WDR20, WDR25, WDR33, WDR37, WDR72, WDR82, WHRN, WIPF1, WIPF2, WIPF3, WLS, WNK2, WNT16, WNT3, WNT3A, WNT4, WRN, WWC1, WWOX, WWP2, WWTR1, XIRP2, XKR6, XKR9, XPO7, XRN1, XYLT1, YBX3, YEATS2, YES1, YJEFN3, ZBP1, ZBTB11, ZBTB20, ZBTB38, ZBTB46, ZBTB7C, ZC3H3, ZC3H7A, ZC3HAV1, ZDHHC19, ZDHHC2, ZDHHC6, ZFAT, ZFHX3, ZFP90, ZFP91, ZFPM2, ZFYVE28, ZGPAT, ZHX2, ZKSCAN3, ZMAT4, ZMIZ1, ZMYND11, ZNF112, ZNF165, ZNF207, ZNF276, ZNF282, ZNF300, ZNF311, ZNF318, ZNF365, ZNF366, ZNF385B, ZNF385D, ZNF396, ZNF407, ZNF415, ZNF423, ZNF468, ZNF488, ZNF516, ZNF521, ZNF555, ZNF607, ZNF608, ZNF638, ZNF667, ZNF697, ZNF71, ZNF732, ZNF784, ZNF789, ZNF804B, ZNF81, ZNF827, ZNF83, ZNF831, ZNF844, ZRANB3, ZSCAN12, ZSCAN26, ZSCAN31, ZSWIM3, ZWINT
